Source: Rummagene, which extracts columns of genes from supplementary tables. Genes are given as human symbols even where the study used another organism, and not in the table's order.

Genes (5): EGFR, AKT1, TNF, VEGFA, JUN
Column: 41598_2021_Article_2248.nxml--Bioactive_component
Caption: with lower energy after binding. Six core molecules were tested in docking simulations (Table **1**)  Binding energy of quercetin with MAPK1, AKT1, VEGFA, EGFR, JUN, and TNFQuercetinAKT1VEGFAEGFRJUNTNF

Paper: PMC8617296
